Paper: PMC10919017 (part 3 of 4)
Source: Rummagene, which extracts columns of genes from supplementary tables. Genes are given as human symbols even where the study used another organism, and not in the table's order.

Column: 40104_2024_1001_MOESM1_ESM.xlsx-H3K27ac_CUT-tag-Unnamed_2
Genes (2400): A1CF, A2M, AADAC, ABCA1, ABCA4, ABCA8, ABCB1, ABCB10, ABCB11, ABCC2, ABCC5, ABCD2, ABCD3, ABCG2, ABCG5, ABCG8, ABHD12B, ABHD2, ABHD3, ABHD4, ABHD6, ABI1, ABL1, ABL2, ABLIM1, ABR, ABRA, ABTB2, ACAA1, ACACB, ACAD11, ACAD9, ACADL, ACAT1, ACBD5, ACCS, ACER3, ACIN1, ACO1, ACOX1, ACOX2, ACOX3, ACP2, ACSBG2, ACSF2, ACSL1, ACSL5, ACSM5, ACSS2, ACTBL2, ACTN2, ACTN4, ADAMTS1, ADAMTS17, ADAMTS5, ADAMTS9, ADAMTSL2, ADAP1, ADAT1, ADCY6, ADGRG7, ADGRL2, ADHFE1, ADIRF, ADPRHL1, ADRA1B, ADRA2A, AFF1, AFG2A, AFP, AGAP1, AGAP3, AGFG1, AGMAT, AGO1, AGO2, AGO3, AGPAT3, AGPAT4, AGR3, AGT, AGTR2, AHCY, AHSG, AIG1, AK3, AK4, AKAP12, AKAP5, AKAP7, AKIRIN2, AKR1A1, AKR1D1, AKR1E2, AKR7A2, AKT1, ALB, ALDH18A1, ALDH2, ALDH3A2, ALDH4A1, ALDH8A1, ALDOB, ALG12, ALG14, ALG2, ALOX5, ALPG, ALX1, AMBP, AMDHD1, AMFR, AMPD3, ANAPC5, ANAPC7, ANGEL1, ANGPT1, ANGPT4, ANGPTL1, ANGPTL3, ANK1, ANK3, ANKFY1, ANKLE2, ANKRA2, ANKRD11, ANKRD13A, ANKRD17, ANKRD24, ANKRD28, ANKRD31, ANKRD42, ANKRD54, ANO1, ANO9, ANP32A, ANPEP, ANXA5, AP1S3, AP2S1, AP3B1, APC, APELA, APMAP, APOA5, APOB, APOH, APP, AQP11, AQP9, AR, ARFGEF2, ARHGAP11B, ARHGAP21, ARHGAP22, ARHGAP24, ARHGAP29, ARHGAP42, ARHGEF1, ARHGEF10L, ARHGEF18, ARHGEF3, ARHGEF4, ARHGEF7, ARID1A, ARID3B, ARID5B, ARL8A, ARMC1, ARMC7, ARRDC3, ARRDC4, ARSI, ARV1, ARVCF, AS3MT, ASB12, ASB13, ASB4, ASB5, ASCC2, ASCL1, ASH1L, ASNS, ASPG, ASXL2, ATG12, ATG13, ATG14, ATIC, ATOH8, ATOSA, ATP11C, ATP2A2, ATP5MC1, ATP5PO, ATP6V0C, ATP6V0D2, ATP7B, ATP8A1, ATP8B4, ATRN, ATXN2, ATXN7, ATXN7L1, AXIN2, B4GALT1, B4GALT6, BABAM2, BACE1, BACH1, BACH2, BAG3, BAIAP2, BAIAP2L1, BAMBI, BANP, BASP1, BBS2, BCAR1, BCAR3, BCAS3, BCHE, BCL2A1, BCL2L14, BCL6, BCL9, BCL9L, BDKRB1, BEND3, BEND5, BEND7, BEST3, BHLHA15, BIK, BIRC3, BIRC6, BMF, BMP2K, BMP3, BMP5, BMP8A, BMPR1A, BMPR2, BNC2, BOC, BOD1, BORCS5, BORCS8, BPIFB3, BRAP, BRD1, BRD4, BRIP1, BTBD10, BTBD18, BTBD19, BTG1, BTRC, BZW1, BZW2, C10orf90, C11orf24, C11orf96, C12orf43, C18orf63, C1S, C1orf116, C1orf21, C2, C2CD4A, C2orf72, C2orf76, C4A, C5, C5orf24, C6, C6orf132, C6orf89, C7, C8A, C8B, CA12, CA4, CA5A, CA9, CAAP1, CABIN1, CACNA1C, CACNA1H, CACNG5, CALML3, CAMK1D, CAMKK1, CAMTA1, CANX, CAPN15, CAPN5, CAPN6, CAPSL, CASKIN2, CASP14, CASP3, CASP6, CASP9, CAT, CCDC12, CCDC17, CCDC170, CCDC18, CCDC34, CCDC51, CCDC6, CCDC73, CCDC78, CCDC85C, CCKAR, CCN3, CCND1, CCNY, CCT6A, CD151, CD164, CD2AP, CD36, CD44, CD47, CD81, CD83, CD8A, CDC123, CDC23, CDC27, CDC42, CDC42BPB, CDC73, CDH5, CDIP1, CDIPT, CDK18, CDK19, CDK3, CDK6, CDKAL1, CDKN2AIP, CDO1, CDPF1, CDYL2, CEBPB, CELF4, CELF5, CELSR1, CEMIP, CENPL, CENPU, CENPV, CENPX, CEP112, CEP162, CEP57L1, CERK, CERT1, CFAP126, CFAP161, CFAP251, CFAP44, CFAP92, CFDP1, CFH, CFI, CGNL1, CGRRF1, CHAC1, CHAD, CHAF1A, CHCHD6, CHCHD7, CHD2, CHD7, CHD9, CHERP, CHIC1, CHKA, CHLSN, CHORDC1, CHRM3, CHRNA6, CHST8, CIAO2A, CIDEA, CIMIP2C, CISH, CLASP1, CLCN5, CLCN6, CLDN1, CLDN15, CLDN16, CLDN2, CLDN20, CLDN22, CLDND1, CLEC16A, CLIC4, CLINT1, CLK4, CLMN, CLN8, CLRN2, CLTC, CLUH, CMBL, CMC2, CMIP, CMSS1, CMTM4, CNDP2, CNOT2, CNOT6L, CNR2, CNST, COA5, COA7, COBLL1, COG1, COL18A1, COL26A1, COL5A2, COMMD10, COMT, COMTD1, COP1, COPRS, COQ10B, COQ8A, CORO7, COX18, CP, CPB2, CPD, CPEB3, CPNE8, CPQ, CPT1A, CPT2, CRADD, CRAT, CREB3L2, CREB3L3, CREBL2, CREG2, CRHR2, CRIP2, CRISPLD1, CRK, CRLF2, CRLF3, CRLS1, CROT, CRY1, CRYGN, CRYZ, CSF3, CSF3R, CSNK1A1, CSNK1G1, CSNK1G2, CSRNP1, CSTPP1, CTBS, CTDSPL, CTNND1, CTNND2, CWC22, CWC27, CYB5A, CYB5D2, CYB5R2, CYLD, CYP17A1, CYP1A2, CYP2C18, CYP2D6, CYP2W1, CYP3A4, CYP3A5, CYP4V2, CYP51A1, CYP7A1, CYRIB, CYSLTR2, CYSTM1, CYTH3, CZIB, DAB2IP, DAG1, DAGLA, DAO, DAP, DCBLD1, DCDC2, DCLK2, DCT, DCUN1D4, DDA1, DDC, DDIT4, DDO, DDX1, DDX24, DDX46, DDX60, DEAF1, DECR2, DELE1, DENND11, DENND2B, DENND5B, DENND6A, DEPTOR, DERL3, DESI1, DGCR2, DGKB, DGKQ, DGLUCY, DHRS13, DHRS3, DHRS7, DHX35, DHX40, DICER1, DIO2, DIO3, DIP2B, DIP2C, DIS3L2, DLC1, DLG1, DLL4, DLST, DMGDH, DMTF1, DNAAF2, DNAI1, DNAJB12, DNAJB5, DNAJC12, DNAL4, DNASE1L3, DNM1, DNMT3A, DNTT, DOCK11, DOCK9, DOK2, DOLPP1, DPF3, DPM2, DPP8, DPT, DPYD, DPYS, DPYSL2, DQX1, DRAM2, DRD1, DRG1, DSG2, DST, DTNB, DUS2, DUSP16, DUSP4, DVL2, DYNC1H1, DYNC1I1, DYNC2I1, DYNLRB2, DYNLT2, DZIP1L, E2F3, EAF2, EBAG9, ECH1, ECI2, EDA2R, EDF1, EDNRA, EEA1, EEF1AKMT1, EEF1D, EEIG1, EEPD1, EFHD1, EGFR, EGLN1, EGLN3, EHBP1, EHD3, EHF, EHHADH, EIF1AX, EIF2A, EIF2AK3, EIF3H, EIF5B, ELAPOR2, ELF1, ELF5, ELFN2, ELK4, ELMO3, ELOVL1, ELOVL2, ELOVL4, ELOVL5, ELOVL6, ELP6, EMC3, ENHO, ENO1, ENPEP, ENPP1, ENPP2, ENPP6, ENTPD8, EPAS1, EPB41, EPB41L4B, EPB41L5, EPCAM, EPG5, EPHA4, EPHX1, EPHX2, EPN3, EPRS1, EPS15, EPS8L2, ERICH3, ERMP1, ERN1, ERO1A, ERO1B, ERRFI1, ESCO1, ESF1, ESR1, ESR2, ESRP2, ESYT2, ETFA, ETFDH, ETNK2, ETNPPL, ETV5, EVA1A, EVA1B, EVI5, EWSR1, EXOC3L1, EXOC3L4, EXOC6B, EXOG, EXOSC10, EXPH5, EXT1, EZH1, F12, F13B, F2, F2RL2, F5, F9, FAAH, FABP1, FABP3, FADS1, FADS2, FADS6, FAF1, FAM107A, FAM110B, FAM110D, FAM120B, FAM135A, FAM13A, FAM149A, FAM168A, FAM174A, FAM193A, FAM20A, FAM20B, FAM20C, FAM234A, FAM234B, FAM3D, FANCI, FANCL, FAR1, FARP1, FARP2, FARS2, FAXDC2, FBF1, FBH1, FBLN1, FBP1, FBP2, FBRSL1, FBXL22, FBXO15, FBXO16, FBXO21, FBXO30, FBXO31, FBXO4, FBXW5, FCF1, FCHO2, FCSK, FDFT1, FDX1, FDXR, FERMT1, FERMT2, FETUB, FGA, FGB, FGD3, FGF10, FGF13, FGF23, FGFBP1, FGFR3, FGFRL1, FGL2, FHIP2A, FIGN, FKBP15, FLCN, FMO3, FMO4, FN1, FNDC1, FNDC3B, FNDC4, FNIP1, FNIP2, FOXA1, FOXE1, FOXM1, FOXN2, FOXN3, FOXP1, FOXP2, FPGS, FRA10AC1, FRMD4B, FRRS1, FRY, FRZB, FSAF1, FST, FUBP3, FURIN, FYB2, FZD3, FZD4, FZD5, FZD7, FZD9, G3BP2, G6PC1, GABRQ, GABRR2, GAL3ST4, GALK1, GALNT11, GAREM2, GARNL3, GART, GAS1, GAS2L1, GAS2L3, GATA5, GATA6, GATAD2A, GATM, GBE1, GBF1, GBGT1, GC, GCH1, GCLC, GCNT2, GCNT4, GCNT7, GDE1, GDF7, GDI1, GDPD5, GFER, GFPT2, GFRA3, GFRA4, GFRAL, GGA1, GGACT, GGH, GHR, GIN1, GJA10, GJB2, GK2, GLCE, GLDC, GLRA1, GLRX, GLUD2, GLUL, GM2A, GMPR2, GNA13, GNAL, GNAS, GNE, GNG5, GNMT, GNPNAT1, GNS, GOSR1, GPAM, GPC3, GPC4, GPHN, GPR137B, GPR148, GPR15, GPR50, GPRC5B, GPX4, GPX7, GRB10, GRB14, GRB2, GREB1L, GRHL3, GRHPR, GRIN2C, GRK5, GRTP1, GRXCR2, GSE1, GSTA3, GSTA4, GSTCD, GSTZ1, GTF3C6, GUCA1A, GUCY1A2, GUCY2C, GUSB, GYS2, GZF1, HABP2, HACD2, HADHA, HADHB, HAL, HARS1, HBP1, HBS1L, HDAC10, HDAC11, HDAC3, HDAC4, HDAC9, HDHD5, HDLBP, HEBP1, HECW1, HELLS, HELT, HELZ2, HEMGN, HEMK1, HENMT1, HERC1, HEY2, HGF, HHIP, HHLA2, HIBCH, HIC2, HIF1AN, HIP1R, HIPK2, HIVEP1, HLF, HMGA2, HMGB1, HMGCR, HMOX1, HMOX2, HNF4A, HNF4G, HNMT, HOMER2, HORMAD2, HPCAL1, HPGDS, HPS1, HPS6, HRAS, HRG, HS1BP3, HS6ST1, HS6ST3, HSBP1L1, HSD11B1L, HSD17B4, HSD3B7, HSDL2, HSP90AB1, HSP90B1, HSPA5, HSPD1, HSPE1, HTR2A, HTR3A, HTR6, HYOU1, IDE, IDH2, IDI2, IDS, IFNAR1, IFNGR1, IFT122, IFT22, IFTAP, IGDCC4, IGF1, IGF2, IGF2BP3, IGFALS, IGFBP1, IGFBP2, IGFBP4, IGSF10, IGSF21, IGSF5, IHH, IL12B, IL13RA1, IL1R1, IL1R2, IL1RAP, IL2, IL20RA, IL22RA2, IL2RB, IL36R, IL6ST, IL7R, ILDR2, IMMP2L, IMPDH2, INHBA, INO80, INSIG1, INSIG2, INSR, INTS2, INTS7, IP6K2, IQCB1, IQGAP2, IQSEC1, IQSEC3, IRF1, IRF2, IRF2BP2, IRF8, IRF9, IRS2, IRS4, ISCA2, ITGA6, ITGB2, ITGB5, ITGB6, ITIH2, ITIH3, ITIH5, ITPKA, ITPR2, ITPRID2, ITSN2, JADE2, JAK1, JCAD, JDP2, JMJD1C, JMJD7, KALRN, KANK1, KANK4, KANSL1, KAZN, KBTBD11, KCNB2, KCNE2, KCNE4, KCNE5, KCNG2, KCNK7, KCNMB2, KCNN3, KCNT2, KCTD1, KCTD18, KDF1, KDM2B, KDM4C, KDM5B, KDSR, KIAA0040, KIAA0232, KIAA0319L, KIAA0513, KIAA0930, KIAA1549, KIAA1614, KIAA1671, KIAA1958, KICS2, KIDINS220, KIF13A, KIF13B, KIF19, KIF21A, KLB, KLF10, KLF12, KLF13, KLF15, KLF3, KLF6, KLHDC3, KLHDC4, KLHDC7A, KLHDC8A, KLHL14, KLHL15, KLHL25, KLHL3, KLHL6, KLHL8, KMO, KMT2C, KMT5A, KMT5B, KNG1, KPNA3, KPNB1, KREMEN1, KYAT1, KYAT3, KYNU, LACC1, LACTBL1, LAMC3, LAMP1, LANCL2, LANCL3, LAPTM4B, LARGE2, LARP1, LARP4B, LATS2, LBR, LCLAT1, LDB3, LDHB, LDLRAD4, LEKR1, LEO1, LGALS2, LGALSL, LGR4, LGR5, LHPP, LHX8, LIMD1, LIMS1, LINGO1, LIPC, LIPI, LLGL2, LMAN1L, LMBR1L, LMF1, LMNB2, LMO7, LMOD3, LMX1A, LONP2, LONRF2, LPAR3, LPAR6, LPGAT1, LPP, LRATD1, LRATD2, LRBA, LRFN5, LRIG1, LRIG2, LRP12, LRP4, LRP5, LRRC23, LRRC43, LRRC56, LRRC59, LRRC72, LRRC73, LRRC75B, LRRC8D, LRRFIP2, LRSAM1, LSM1, LSM11, LSM3, LSM5, LSS, LTC4S, LURAP1, LUZP1, LY75, LY86, LYSET, LYSMD2, LYSMD3, LYSMD4, LYST, LZIC, LZTS3, MAB21L2, MACF1, MACROD2, MAD2L1BP, MAEL, MAF, MAFB, MAGI1, MAL2, MAML3, MAN1A1, MAN1B1, MAN2A1, MAP1LC3A, MAP1LC3B, MAP2K4, MAP3K13, MAP3K14, MAP3K15, MAP3K20, MAP3K5, MAP4, MAP6D1, MAP7, MAP7D2, MAPK4, MAPKAPK2, MAPKAPK3, MARK1, MARVELD2, MASP1, MASP2, MAST2, MAT1A, MATCAP2, MBNL2, MBOAT2, MBP, MBTD1, MC2R, MC5R, MCC, MCF2L, MCMDC2, MCOLN2, MCRIP2, MCTP2, MCUB, MDM4, MECOM, MED12, MED13, MED13L, MED15, MED24, MED8, MEF2C, MEGF9, MET, METTL24, METTL27, MFF, MFGE8, MFSD6, MGA, MGAT4B, MGAT4C, MGRN1, MGST1, MGST2, MIA2, MIB2, MIDEAS, MIEN1, MIGA2, MINAR1, MIPOL1, MIS12, MITF, MKLN1, MLEC, MLH1, MLKL, MLLT6, MLXIPL, MLYCD, MMAB, MMACHC, MMD, MMP1, MMP11, MNT, MOB2, MOB3B, MOB4, MOBP, MOCOS, MOCS1, MON2, MOSPD1, MPC1L, MPG, MPP1, MPRIP, MPZL1, MRAP, MREG, MRM1, MRM3, MRPL23, MRPL28, MRPL45, MRPS16, MRPS6, MSH3, MSI2, MSMO1, MSRB3, MT4, MTA1, MTCH1, MTF1, MTF2, MTFR1, MTHFD1, MTHFD1L, MTHFD2L, MTHFR, MTHFS, MTHFSD, MTM1, MTMR10, MTMR14, MTMR3, MTMR9, MTO1, MTR, MTREX, MTSS1, MTTP, MTUS1, MUC13, MUSK, MUSTN1, MVD, MYCL, MYH10, MYL12A, MYL12B, MYLK, MYO10, MYO16, MYO1B, MYO1C, MYO1D, MYO1E, MYO5A, MYO6, MYOCD, MYOM3, MYOZ3, MYZAP, N4BP2, NAALADL2, NABP1, NADK2, NAE1, NAIF1, NAPRT, NAV2, NAXD, NBAS, NBEAL1, NBR1, NCALD, NCAM1, NCEH1, NCKIPSD, NCOA1, NCOA2, NCOA6, NCOA7, NCOR1, NCOR2, NDE1, NDFIP2, NDRG1, NDST1, NDST2, NDUFAB1, NDUFAF5, NDUFS4, NDUFS7, NDUFV2, NEBL, NECTIN1, NEDD9, NEK7, NEK9, NELFA, NET1, NEURL1B, NEUROD1, NF1, NFAT5, NFATC3, NFE2L1, NFE2L2, NFIA, NFIB, NFKB1, NFKBIZ, NFYB, NHEJ1, NHERF2, NHSL3, NINJ2, NIPA2, NIPSNAP1, NIPSNAP3A, NIT2, NKAIN3, NLGN3, NLRC3, NME2, NME4, NME7, NMRAL1, NMT2, NNT, NOD1, NOG, NOLC1, NOS1AP, NOXO1, NPAT, NPC2, NPEPL1, NPEPPS, NPFFR1, NPFFR2, NPHP3, NPNT, NPRL3, NQO1, NR0B1, NR0B2, NR1H4, NR3C2, NR5A2, NRAP, NRG2, NRIP1, NRXN3, NSDHL, NSG2, NSMCE2, NT5C2, NT5C3B, NT5DC2, NTHL1, NTMT2, NTRK2, NTSR1, NUAK1, NUAK2, NUCKS1, NUDC, NUDT1, NUDT15, NUDT4, NUDT5, NUMB, NUP214, NUP50, NUP85, NXN, NXPH2, NXT2, NYAP2, OAF, OGFOD1, OGG1, OMP, ONECUT1, ONECUT2, OPN4, ORM1, OSBPL1A, OSBPL3, OSGIN1, OSR1, OSTC, OTOP3, P2RX4, P3H2, P4HB, PACRG, PACSIN1, PACSIN2, PAFAH1B1, PAFAH2, PAH, PALMD, PAM, PANK1, PAPLN, PAPPA, PAPSS1, PAPSS2, PAQR7, PAQR9, PARP12, PARP4, PAXBP1, PBX1, PCBD1, PCBD2, PCBP2, PCBP3, PCCA, PCCB, PCDH1, PCF11, PCGF3, PCNX1, PCOLCE2, PCP4, PCSK1, PCSK4, PCYT2, PDCD2, PDCD4, PDCD6IP, PDE11A, PDE4B, PDE4D, PDE8A, PDGFRL, PDHB, PDHX, PDIA5, PDK4, PDP2, PDPR, PDXK, PECR, PELI3, PEX11A, PEX26, PEX6, PFDN1, PFKFB3, PGAP4, PGLYRP2, PGM1, PGM3, PGPEP1, PGPEP1L, PGRMC1, PGRMC2, PGS1, PHACTR4, PHAF1, PHC2, PHF20, PHF20L1, PHF21A, PHF3, PHKA2, PHLDB2, PHLPP1, PHOSPHO1, PHYH, PI4K2A, PI4K2B, PIGC, PIGL, PIGR, PIGU, PIK3AP1, PIK3C3, PIK3CG, PIK3R1, PIKFYVE, PIM3, PINX1, PIP4P1, PIP5K1C, PISD, PITHD1, PITPNA, PITPNC1, PITX2, PITX3, PKD1, PLA2G10, PLA2G12A, PLA2G12B, PLA2G3, PLA2R1, PLCH2, PLCL1, PLD1, PLD5, PLEKHA7, PLEKHJ1, PLET1, PLG, PLIN2, PLOD1, PLOD2, PLPP1, PLPP3, PLPPR5, PLS3, PLXNA2, PLXNA4, PLXNB2, PLXNB3, PM20D1, PNPLA3, PNRC1, PODN, POLB, POLG, POLK, PON1, POR, POU2AF1, PP2D1, PPA2, PPARA, PPARGC1A, PPARGC1B, PPDPF, PPDPFL, PPFIA1, PPFIBP1, PPFIBP2, PPID, PPIF, PPIP5K1, PPM1D, PPM1K, PPP1CC, PPP1R12A, PPP1R14D, PPP1R16B, PPP1R1C, PPP1R27, PPP1R3B, PPP1R3C, PPP1R3G, PPP1R7, PPP2CB, PPP2R2D, PPP2R5C, PPP2R5E, PPTC7, PRDM15, PRICKLE2, PRKAB2, PRKAG2, PRKAR1A, PRKAR2A, PRKAR2B, PRKCD, PRKCE, PRKG1, PRLR, PRMT1, PRMT2IP, PROC, PROK2, PRORP, PROS1, PROSER2, PROX1, PROX2, PROZ, PRPF40A, PRR15L, PRRC2B, PRRG4, PRRT1B, PSD3, PSMB1, PSMB2, PSMC2, PSMD1, PSME4, PTDSS1, PTDSS2, PTGDS, PTGFR, PTGR1, PTH2R, PTK2, PTP4A3, PTPN1, PTPN3, PTPRF, PTPRJ, PTTG1IP2, PUM1, PUM2, PURA, PUS1, PWP1, PXK, PXMP4, PXYLP1, PYGO1, QDPR, QKI, RAB10, RAB11FIP4, RAB1B, RAB30, RAB31, RAB35, RAB3C, RAB3IL1, RAB40C, RAB5A, RAB6A, RAB7A, RABEP1, RABL6, RAC1, RAD21L1, RAD23B, RAD54L2, RAD9B, RAI2, RALGAPB, RALGPS2, RALY, RAMAC, RANBP10, RANBP9, RANGAP1, RAPGEF2, RAPGEF4, RAPGEF6, RAPH1, RARA, RASD1, RASL12, RASSF3, RASSF7, RASSF8, RB1, RBFOX2, RBFOX3, RBKS, RBM23, RBM25, RBM26, RBM41, RBM47, RBMS1, RBPJ, RC3H1, RCAN3, RCC1, RCOR1, RDH11, REEP3, REG4, RELCH, RELN, REPS1, RERE, RETREG1, RETREG2, RFFL, RFK, RFWD3, RFX3, RFX4, RGN, RGS16, RGS2, RGS4, RGS8, RGSL1, RHBDD1, RHBDD2, RHBDF1, RHEB, RHO, RHOBTB1, RHOC, RHOT1, RHOU, RHPN2, RIC1, RIN2, RIOK3, RIOX1, RIOX2, RIPK3, RIPK4, RLBP1, RMC1, RMDN1, RMDN2, RMDN3, RMI2, RMND5A, RNASEL, RND2, RNF103, RNF11, RNF128, RNF130, RNF138, RNF139, RNF144A, RNF144B, RNF149, RNF152, RNF168, RNF169, RNF19A, RNF19B, RNF43, RNF5, RNH1, RNLS, RNPEPL1, ROBO1, ROCK1, ROGDI, ROR1, RPAP1, RPIA, RPL19, RPL27A, RPL8, RPLP1, RPRD1B, RPS11, RPS14, RPS15, RPS21, RPS25, RPS27L, RPS6KC1, RPS6KL1, RRBP1, RREB1, RRS1, RSBN1L, RSL24D1, RSRC1, RTF2, RTKN2, RTN4, RUBCN, RUNX1, RUSC2, RWDD2B, RXRA, RXRG, RYBP, SAFB2, SAMD4A, SAMD7, SATB1, SAV1, SBK2, SC5D, SCAP, SCARB1, SCARB2, SCCPDH, SCD, SCFD1, SCFD2, SCG3, SCN4A, SCNN1B, SCP2, SCTR, SDC2, SDC4, SDF2, SDR16C5, SDR42E1, SEC16A, SEC16B, SEC22C, SEC24D, SECISBP2L, SELENOI, SELENOT, SEMA3E, SEMA4D, SEMA4G, SEMA5B, SEMA6D, SENP5, SEPTIN9, SERINC5, SERP1, SERPINA10, SERPINB5, SERPINC1, SERPINF1, SERPINF2, SERTAD2, SERTM1, SESN1, SESN2, SETBP1, SETD5, SETD9, SETMAR, SF3B1, SFMBT2, SFRP1, SFT2D1, SFT2D2, SFTPA2, SFXN1, SGK3, SGMS1, SGMS2, SGO1, SGSM3, SH2D6, SH3BGR, SH3BGRL2, SH3BP2, SH3BP4, SH3BP5, SH3D19, SH3GL1, SH3GLB1, SH3PXD2B, SHISA5, SHLD2, SHROOM1, SIAH1, SIGIRR, SIGLEC15, SIK2, SIK3, SIKE1, SIN3A, SINHCAF, SIRAL1, SIRT3, SIRT4, SKI, SKP1, SLA2, SLC12A8, SLC15A2, SLC15A5, SLC16A1, SLC16A10, SLC16A12, SLC16A2, SLC16A5, SLC17A9, SLC19A2, SLC1A1, SLC1A6, SLC22A16, SLC22A23, SLC22A4, SLC23A2, SLC25A1, SLC25A13, SLC25A19, SLC25A20, SLC25A25, SLC25A26, SLC25A28, SLC25A30, SLC25A33, SLC25A42, SLC25A47, SLC25A5, SLC26A3, SLC26A4, SLC27A2, SLC27A4, SLC29A4, SLC2A10, SLC2A12, SLC2A13, SLC2A2, SLC2A5, SLC2A9, SLC30A10, SLC30A7, SLC30A9, SLC31A1, SLC35A3, SLC35D3, SLC35F3, SLC35H1, SLC37A4, SLC38A4, SLC38A7, SLC39A3, SLC39A8, SLC39A9, SLC41A1, SLC41A3, SLC43A2, SLC44A3, SLC45A1, SLC45A3, SLC49A3, SLC4A4, SLC52A3, SLC5A3, SLC66A2, SLC67A1, SLC68A1, SLC6A2, SLC6A6, SLC7A10, SLC7A11, SLC7A2, SLC7A3, SLCO1B1, SLCO1B3, SLCO1C1, SLCO2A1, SLCO2B1, SLCO4A1, SLIT3, SLMAP, SLTM, SLX4IP, SLX9, SMAD1, SMAD3, SMARCD2, SMIM13, SMIM20, SMLR1, SMOC1, SMURF1, SNAI1, SNAP47, SNAPC3, SNRNP35, SNRPD3, SNTB1, SNX7, SOCS6, SOD2, SORBS1, SORL1, SOS2, SOSTDC1, SOWAHB, SOX6, SOX7, SOX8, SPATA1, SPATS2, SPATS2L, SPCS1, SPDYA, SPG7, SPHK1, SPINK5, SPINT1, SPP2, SPPL3, SPR, SPRED2, SPRTN, SPRY1, SPRY2, SPRY4, SPSB1, SPTBN1, SQLE, SRD5A1, SREBF2, SRF, SRGAP1, SRL, SRPRA, SRSF2, SSH2, SSR1, SSTR1, SSU72, ST14, ST3GAL3, ST6GALNAC1, ST6GALNAC2, ST7L, ST8SIA5, STAC, STAMBP, STARD3, STARD4, STAU2, STBD1, STIM1, STK25, STK3, STON2, STRBP, STS, STX1A, STX7, STXBP6, SUCO, SUDS3, SUFU, SUGP1, SULT1C3, SUN2, SUPT4H1, SURF2, SURF4, SUSD6, SVOPL, SYBU, SYCP2L, SYDE2, SZRD1, SZT2, TAF10, TAOK3, TAPT1, TATDN3, TAX1BP1, TBC1D1, TBC1D10A, TBC1D15, TBC1D20, TBC1D23, TBC1D24, TBC1D8B, TBCA, TBCC, TBCEL, TBL1XR1, TBL3, TBP, TBX10, TBX3, TBX6, TBXAS1, TC2N, TCAIM, TCF20, TCF25, TCF3, TCF7L2, TCHH, TCOF1, TDO2, TDRD15, TDRD6, TEAD1, TEDC1, TENM4, TENT4B, TENT5A, TENT5B, TENT5D, TESC, TESK2, TF, TFAP2E, TFCP2L1, TFDP3, TFG, TGFB1I1, TGFBR2, TGIF1, TGOLN2, THNSL1, THNSL2, THOP1, THRAP3, THRB, TIA1, TIAM1, TIE1, TIGAR, TINAG, TJAP1, TJP1, TLCD4, TLDC2, TLK1, TLL2, TLN2, TM2D1, TM4SF4, TM6SF1, TM6SF2, TMC5, TMCC1, TMCC3, TMCO4, TMED2, TMEM106B, TMEM120A, TMEM123, TMEM129, TMEM131, TMEM135, TMEM150B, TMEM150C, TMEM181, TMEM183A, TMEM200A, TMEM201, TMEM207, TMEM213, TMEM216, TMEM229B, TMEM243, TMEM266, TMEM267, TMEM35B, TMEM37, TMEM41A, TMEM41B, TMEM45A, TMEM51, TMEM62, TMEM74, TMEM86A, TMPRSS12, TMPRSS6, TMPRSS7, TNFRSF11A, TNFRSF13B, TNFRSF21, TNFSF10, TNRC6A, TNS3, TNS4, TOGARAM1, TOM1L2, TOP1MT, TOP3B, TOR1A, TOR3A, TOX, TP53BP2, TP53I3, TP53INP1, TP53INP2, TP53TG5, TPD52, TPP2, TPPP, TPPP2, TPRN, TPST2, TRAF3, TRAF3IP2, TRAF7, TRAFD1, TRAK1, TRANK1, TRAPPC10, TRAPPC8, TRHDE, TRIB1, TRIB2, TRIM14, TRIM24, TRIM32, TRIM33, TRIM67, TRIM8, TRMU, TRNP1, TRPA1, TRPC4AP, TRPM7, TRPM8, TRUB1, TSC2, TSKU, TSPAN12, TSPAN17, TSPAN32, TSPAN4, TSPO, TSR1, TSSC4, TSSK6, TSTD1, TTC29, TTC32, TTC39B, TTLL5, TTPAL, TTR, TXNDC15, TXNRD1, TYW1, UAP1L1, UBALD1, UBAP1L, UBE2E2, UBE2I, UBE2V1, UBL3, UBOX5, UBP1, UBQLN1, UBR1, UBR4, UBTD2, UBXN2B, UGCG, UGDH, UGGT1, UGP2, UGT1A1, UGT2A1, UGT8, UHRF2, ULK1, UMAD1, UMPS, UNC13B, UNK, UPF2, UQCRQ, UROC1, UROD, USH1G, USO1, USP14, USP16, USP24, USP3, USP31, USP34, USP36, USP4, USP40, USP44, USP51, USP8, UTP18, UVRAG, UVSSA, VANGL1, VAPA, VAV2, VCF1, VCPKMT, VDAC2, VEGFA, VEGFC, VEZT, VGLL4, VHL, VNN2, VPS16, VPS18, VPS54, VSNL1, VTN, VWA1, VWA3B, VWCE, WAPL, WASHC1, WASHC2C, WBP1L, WDFY2, WDFY3, WDPCP, WDR1, WDR18, WDR20, WDR4, WDR62, WDR7, WDR86, WEE1, WFDC8, WHAMM, WIPI1, WIZ, WNT5B, WNT9A, WSB1, WTIP, WWC2, WWC3, XBP1, XDH, XPC, XPNPEP2, XPO7, XPR1, YARS1, YIPF5, YME1L1, YPEL1, YPEL2, YWHAE, YWHAZ, ZBTB25, ZC2HC1B, ZC3H11D, ZDHHC13, ZDHHC18, ZFAND3, ZFAND4, ZFAND6, ZFC3H1, ZFP36L1, ZFP36L2, ZFP92, ZHX3, ZMIZ1, ZMYND11, ZNF143, ZNF385B, ZNF532, ZNF592, ZNF608, ZNF804B, ZNF830, ZNHIT3, ZNRF2, ZNRF3, ZRSR2, ZSWIM5, ZSWIM8, ZXDC, ZYG11A

Column: 40104_2024_1001_MOESM1_ESM.xlsx-H3K27ac_CUT-tag-Unnamed_3
Genes (376): ABAT, ACACA, ACLY, ACMSD, ACOT9, ACTB, ACTN1, ADAMTS2, ADCY7, ADCY9, ADD2, ADI1, ADORA2A, ADPRH, ADSS2, AFF1, AKR1D1, ALAS1, ALB, AMOTL2, AMPD3, ANK1, ANKRD11, ANKRD13C, ANKRD2, ANO2, ANXA11, AOC1, AOX1, AP4S1, AP5Z1, AQP12A, ARFIP1, ARHGAP27, ARL16, ARL2, ARNT, ARPC1B, ARPC2, ARRDC2, ASAP3, ATOSB, ATP11C, ATP2C2, B3GALNT1, B3GNT2, BCL2L1, BLTP3B, BTK, BTN1A1, BUB1, C3orf70, CA2, CACNA1S, CAP1, CASS4, CATSPER4, CAVIN1, CBFA2T3, CBR3, CBX3, CCDC57, CCR8, CD1B, CD200R1, CD244, CD48, CD59, CD7, CDC42SE2, CDIP1, CDKN1B, CEL, CEP83, CEP85L, CETP, CFAP161, CFAP263, CGN, CHGB, CHSY1, CLEC3B, CLIC2, CMPK2, COIL, COPG1, COPZ1, CORO1C, CPLANE2, CPN2, CRAMP1, CRYAA, CSF3R, CSRNP1, CTSA, CTSZ, CYBC1, CYFIP2, CYTH1, DARS1, DENND6B, DGKD, DIPK2A, DIXDC1, DMTN, DPF2, DSTN, DUSP8, EIF4E3, ENTPD1, ENTPD4, EPB41, ESR2, ETS1, EYA3, EZR, FBXO3, FBXO34, FCER1G, FGF1, FKBP5, FKBP7, FLNA, FLNB, FOXO3, FRRS1, FRYL, FXR1, GALT, GAPDH, GAS7, GATA5, GCAT, GLIPR1, GPCPD1, GPKOW, GPR148, GPR174, GPT2, GPX1, GRAMD1B, H2AX, H3-5, HBA1, HBZ, HIPK1, HMBOX1, HMG20B, HOMER1, HOXA3, HOXA5, HOXB3, HSD11B2, HSD17B11, HSD17B12, HSP90AA1, IER3, IFT43, IGSF1, IKBKE, IKZF1, IL10RA, IL15, IL18RAP, IL2RG, INHBE, IPMK, ITM2A, ITM2B, ITPR3, JAKMIP1, JDP2, JUN, JUND, KANK3, KATNA1, KCTD12, KDM4B, KIAA0513, KIAA1217, KIFC2, KLF8, KLHL26, LAMB3, LBP, LCP1, LDB1, LECT2, LETM2, LIMS1, LMTK1, LRP3, LRRC15, LSM11, LURAP1L, LY75, M1AP, MAFG, MANBA, MAP3K6, MARVELD3, MAZ, MBNL1, MCTP2, MCU, MEAK7, METTL6, MGAT3, MIF4GD, MILR1, MMP9, MOG, MRPS15, MTERF2, MTMR2, MTMR3, MVB12A, MVP, MXD1, MXI1, MYL9, MYO9B, NAPG, NCKAP1L, NDEL1, NDUFA12, NPRL3, NR1D2, NRK, NRROS, NT5C3A, NT5M, OAF, OSBPL8, P2RY8, PAK2, PAPSS2, PARD3, PARK7, PBX4, PCK1, PER2, PER3, PEX5L, PGAP4, PGAP6, PHACTR4, PIGU, PIP4K2C, PKD2L1, PKHD1, PLEKHA2, PLXNC1, PM20D2, PMEPA1, PMFBP1, POLR1B, PPARD, PRKCD, PRKX, PRRG1, PTPN12, PUS7, QTGAL, R3HDM2, RAB44, RASGEF1A, RFESD, RGS19, RHBG, RHOBTB1, RHOF, ROMO1, RPS6KA1, RPSA2, RRAGD, RSAD2, RYK, S100A12, SAMD11, SCG5, SDE2, SEC14L3, SEMA3D, SEMA5B, SGCA, SGK2, SGK3, SH2D1A, SH2D6, SH3RF1, SHISA9, SKAP1, SKP2, SLA, SLC11A1, SLC16A3, SLC25A39, SLC2A14, SLC35B1, SLC37A1, SLC43A2, SLC43A3, SLC45A3, SLC45A4, SLC51A, SLC7A6, SLMAP, SMAP2, SMARCA2, SMC4, SMIM15, SOX6, SPTAN1, SQOR, SREBF1, STARD13, STK39, STRN, STXBP5, SUN1, SUSD6, TACC1, TAGAP, TAL1, TAMALIN, TAOK3, TBC1D7, TCF12, TCF7, TEAD3, TFAP4, TFDP3, TFRC, TGFBI, THEMIS2, TIMP3, TIPARP, TLK2, TLR4, TMEM52, TMOD2, TMOD3, TNFRSF10B, TNFRSF14, TNRC6C, TNXB, TOPBP1, TPD52, TPM4, TRIM24, TRIM8, TRIP12, TSC22D4, TSPAN14, UBASH3A, UBASH3B, UBE2D3, UBE2H, UBE2R2, UNC13D, VEZF1, VIPR1, VWA3B, WDR20, WDR33, WIPF1, WNK4, XIRP1, ZBTB20, ZEB1, ZEB2, ZFC3H1, ZHX3, ZNF335, ZZZ3

Column: 40104_2024_1001_MOESM1_ESM.xlsx-H3K27ac_CUT-tag-Unnamed_4
Genes (717): A1CF, A2M, ABCB1, ABCC2, ABCC5, ABCD3, ABCG2, ABHD6, ABLIM1, ABTB2, ACACB, ACBD5, ACO1, ACSL1, ACSM5, ACSS2, ADAMTSL2, ADAT1, ADPRHL1, AGAP1, AGMAT, AGO2, AGO3, AGR3, AGT, AHSG, AK3, AKAP7, ALDH2, ALDH3A2, ALG12, ALG2, AMBP, ANK1, ANKRD28, ANKRD31, ANO1, ANO9, ANPEP, ANXA5, AP2S1, AP3B1, APELA, APOB, APOH, AR, ARFGEF2, ARHGAP29, ARHGEF1, ARHGEF7, ARID3B, ARMC7, ARSI, ARVCF, AS3MT, ASB4, ASCC2, ASNS, ATG14, ATOSA, ATP11C, ATP5MC1, ATP5PO, ATP6V0D2, ATP7B, ATRN, ATXN7, BABAM2, BANP, BCAR1, BCL2A1, BCL2L14, BCL9, BEND3, BHLHA15, BIK, BIRC3, BMPR1A, BOC, BOD1, BORCS8, BRIP1, BTBD18, BTBD19, BTRC, BZW2, C11orf24, C12orf43, C1orf116, C2orf72, C2orf76, C5, C6, C6orf132, C8A, CA5A, CAAP1, CABIN1, CAMK1D, CAPN15, CAPSL, CASP3, CASP6, CCDC18, CCND1, CCNY, CCT6A, CD2AP, CD81, CDH5, CDIP1, CDIPT, CDK18, CDK3, CDK6, CELF5, CEP112, CEP57L1, CFH, CGNL1, CHAF1A, CHCHD6, CHD7, CHERP, CIDEA, CISH, CLCN5, CLDN1, CLDND1, CLRN2, CMIP, CMSS1, COA7, COBLL1, COL18A1, COMMD10, COMT, COQ10B, CP, CPB2, CPT1A, CPT2, CRADD, CREB3L2, CREB3L3, CRK, CRLF2, CROT, CRY1, CSF3, CSNK1G2, CTBS, CYP1A2, CYP2C18, CYP2W1, CYP3A4, CYP4V2, CYP51A1, CYRIB, CYSTM1, DAB2IP, DAO, DCDC2, DDX46, DDX60, DEAF1, DENND2B, DENND5B, DERL3, DGCR2, DHRS13, DHX40, DIO3, DNAJB12, DNAJB5, DNAL4, DNASE1L3, DNTT, DOCK9, DOK2, DPYS, DRD1, DVL2, DZIP1L, EBAG9, ECH1, ECI2, EDA2R, EHBP1, EHHADH, EIF5B, ELOVL1, ELOVL2, ELOVL5, ENPP1, EPB41, EPHX1, EPN3, ERN1, ERO1B, ERRFI1, ESR1, ESRP2, EVA1A, EXOC3L4, F13B, FADS1, FADS2, FADS6, FAF1, FAM107A, FAM135A, FAM20A, FAM234A, FAM3D, FANCI, FANCL, FAR1, FBLN1, FBP2, FBRSL1, FBXO15, FBXO30, FDFT1, FDX1, FERMT2, FETUB, FGA, FGB, FGD3, FGFRL1, FKBP15, FLCN, FMO4, FNIP2, FOXM1, FOXN3, FOXP1, FOXP2, FPGS, FRRS1, FRZB, FSAF1, FST, FURIN, FYB2, FZD3, FZD4, G3BP2, G6PC1, GABRR2, GALNT11, GATAD2A, GCH1, GFER, GGA1, GIN1, GLCE, GLRA1, GM2A, GNE, GNG5, GNPNAT1, GPHN, GRB14, GRHL3, GRXCR2, GSE1, GSTA3, GSTCD, GTF3C6, GZF1, HAL, HBP1, HDAC10, HDAC11, HDAC4, HDHD5, HDLBP, HELLS, HEMGN, HHLA2, HIPK2, HIVEP1, HMGCR, HPGDS, HS6ST1, HSBP1L1, HSD3B7, HSP90B1, HSPA5, IDH2, IDI2, IGF1, IL2, IL22RA2, IL6ST, INO80, INSIG1, IRF2, IRF2BP2, IRF8, IRF9, ISCA2, ITGB5, ITGB6, ITPRID2, ITSN2, JDP2, JMJD1C, KANK1, KANSL1, KCNB2, KCNE2, KCNE4, KCNK7, KIAA0319L, KIAA1671, KIAA1958, KIF19, KIF21A, KLF12, KLHDC7A, KLHDC8A, KLHL14, KLHL15, KLHL25, KLHL8, KYAT3, KYNU, LARGE2, LARP1, LDHB, LEKR1, LGALS2, LLGL2, LMF1, LONP2, LRIG2, LRP12, LRP4, LRP5, LRRC23, LRRC43, LRRC56, LRRFIP2, LSM1, LSS, LUZP1, LYSMD2, LYSMD4, LZIC, MAN1A1, MAP1LC3B, MAP3K13, MAP7, MAPK4, MAPKAPK3, MARK1, MASP1, MASP2, MAST2, MBNL2, MBP, MBTD1, MCOLN2, MCRIP2, MCTP2, MCUB, MED13L, MFF, MFGE8, MFSD6, MGAT4B, MGAT4C, MGRN1, MGST2, MIA2, MIDEAS, MIGA2, MLEC, MLH1, MLKL, MOB2, MOB3B, MOB4, MOCOS, MON2, MPC1L, MPZL1, MRPL45, MT4, MTCH1, MTF1, MTF2, MTFR1, MTR, MTREX, MTSS1, MYCL, MYL12A, MYO1D, MYOCD, N4BP2, NAALADL2, NAXD, NCEH1, NCKIPSD, NCOA1, NCOA2, NCOA6, NDRG1, NDUFAB1, NDUFS4, NELFA, NET1, NFE2L2, NFIB, NFKB1, NHEJ1, NIPA2, NME2, NME4, NME7, NOLC1, NOS1AP, NQO1, NR0B2, NRIP1, NT5C2, NUDT4, NUP214, NXPH2, NXT2, OGG1, ONECUT2, ORM1, OSGIN1, P4HB, PAFAH1B1, PAFAH2, PAH, PALMD, PANK1, PAPLN, PCBD1, PCBP3, PCDH1, PCF11, PCGF3, PCSK4, PDCD4, PDE8A, PDIA5, PDP2, PEX26, PFKFB3, PGLYRP2, PGM3, PGPEP1L, PGRMC2, PHACTR4, PHF21A, PHLDB2, PHOSPHO1, PI4K2B, PIGC, PIK3CG, PITHD1, PITPNC1, PITX3, PLA2G12A, PLA2G12B, PLA2G3, PLCH2, PLD1, PLG, PLIN2, PLPPR5, PLS3, PLXNB2, PNPLA3, PNRC1, POLB, POLK, PON1, POR, PPARGC1A, PPDPF, PPDPFL, PPFIBP1, PPFIBP2, PPID, PPIP5K1, PPP1R14D, PPP1R16B, PPP1R27, PPP1R3C, PPP2CB, PPP2R2D, PPTC7, PRKCE, PRLR, PROZ, PRRG4, PSMB1, PTGDS, PTGR1, PTK2, PTPN1, PTPRF, PUM1, PXYLP1, RAB11FIP4, RAB30, RABEP1, RALGPS2, RAMAC, RAPH1, RASSF7, RASSF8, RBKS, RBM23, RBM41, RBM47, RBPJ, RCAN3, RETREG1, RGN, RGS8, RGSL1, RHOBTB1, RHOC, RIOK3, RIOX1, RIPK4, RMDN3, RNASEL, RNF139, RNF149, RNF152, RPIA, RPLP1, RPS11, RPS14, RPS15, RPS25, RRBP1, RREB1, RRS1, RUBCN, RUSC2, RWDD2B, RXRG, SC5D, SCAP, SCP2, SDF2, SDR16C5, SEC16B, SEC22C, SEMA4G, SERPINF1, SERPINF2, SERTM1, SESN2, SETD5, SF3B1, SFRP1, SFT2D1, SFTPA2, SFXN1, SGK3, SGMS1, SGSM3, SH3BP2, SH3GL1, SHROOM1, SIAH1, SIKE1, SLC15A2, SLC16A10, SLC16A12, SLC16A5, SLC1A6, SLC22A16, SLC25A30, SLC25A33, SLC25A47, SLC27A2, SLC2A13, SLC2A2, SLC2A5, SLC30A10, SLC30A9, SLC31A1, SLC35A3, SLC35H1, SLC39A8, SLC39A9, SLC41A3, SLC44A3, SLC49A3, SLC66A2, SLC67A1, SLC7A3, SLCO4A1, SORBS1, SORL1, SOX7, SPATS2L, SPCS1, SPINK5, SPPL3, SPRY2, SPSB1, SRF, SSH2, SSU72, ST3GAL3, ST6GALNAC1, STAMBP, STARD4, STK3, STON2, STS, SUCO, SUFU, SVOPL, TAF10, TAPT1, TBC1D15, TBX10, TBX3, TCF3, TCF7L2, TDRD6, TF, TFCP2L1, TFG, TGIF1, THNSL2, THRAP3, TIA1, TLDC2, TM6SF2, TMC5, TMED2, TMEM106B, TMEM120A, TMEM150C, TMEM229B, TMEM35B, TMEM37, TMEM45A, TMEM51, TMEM62, TNFRSF11A, TNFRSF21, TNRC6A, TOGARAM1, TOP1MT, TP53I3, TP53INP1, TPP2, TPST2, TRAF3IP2, TRAFD1, TRAK1, TRAPPC10, TSPAN12, TSPAN4, TTC29, TTC32, TTR, TXNDC15, TXNRD1, UBE2I, UBOX5, UGCG, UGDH, UGGT1, UGT1A1, ULK1, UMPS, UNK, UQCRQ, USH1G, USP14, USP40, USP44, USP51, UVRAG, VEZT, VGLL4, VSNL1, VTN, VWCE, WASHC2C, WBP1L, WDFY3, WFDC8, WIPI1, WTIP, WWC2, XBP1, XDH, XPNPEP2, YARS1, YME1L1, YPEL2, ZBTB25, ZDHHC18, ZMYND11, ZNF385B, ZNHIT3, ZXDC
